Paper: PMC11456479
Source: Rummagene, which extracts columns of genes from supplementary tables. Genes are given as human symbols even where the study used another organism, and not in the table's order.

Column: DataSheet1.pdf-35-CD40
Genes (5): CD163, CD27, CD40LG, HAVCR1, TNFRSF8
